Paper: PMC5413324
Gene lists read by software from the paper's tables and supplementary files (Rummagene). Names were converted to human gene symbols, whatever the organism studied; row order is not kept.

Column: JEM_20160894_TableS1-S10.xlsx-Table_S1_Variants-Unnamed_5
Caption: Tables S1-S10 (Excel file)
Genes (19): TET2, BBX, DAPK3, GNAS, TERT, SOCS1, KRAS, PRDM1, STAT3, SETD2, TP53, BCL11B, STAT5B, NRAS, JAK3, BRIP1, JAK1, YLPM1, STK10

Column: JEM_20160894_TableS1-S10.xlsx-Table_S6_Diff_expr-Table_S6_Differentially_expressed_genes_between_type_I_and_type_II
Caption: Tables S1-S10 (Excel file)
Genes (575): OSBPL1A, GPR15, DYRK2, MSH2, IFIT3, NECTIN2, PRKD3, MYBL1, SLC50A1, TSHZ2, SLC6A12, NEDD4, CDC14B, ZNF302, SFMBT2, ARL17B, PLPP3, LIX1, VCP, ZNF792, MSL2, STK26, SLFN5, GIMAP1, UQCRC1, WDR33, KIR3DL1, ARHGEF15, NEK7, SLC35E4, SPICE1, C3orf18, LPCAT3, NUCB2, TYMP, DNAJB6, LRRC37A3, PSMB10, NFXL1, TC2N, SESN1, MICOS10-NBL1, ARK2C, FREM1, DESI1, CX3CL1, ARNT2, TSPAN32, BCL3, PTGER2, AGPAT3, CXCL16, ATP8A1, MAP3K1, ZNF660, CD36, KRT86, IFITM3, C4B, CDC42EP3, CD244, YPEL1, PTGDR, UTP23, HLTF, BTG1, DYNLT3, PLXDC2, SPRY2, NDUFS7, PACC1, CLU, ARHGAP17, ATL3, RAB33B, RNF113B, AIFM1, NHLRC2, IFI27, PAN3, ST8SIA4, ATP6V1G2, MYOF, IFI30, ZSCAN30, AP2S1, LRRC37B, PGD, DPF3, OXNAD1, CCDC74A, IL1R1, IFIT2, SAP25, SLFN12L, LRRC37A2, JADE1, BARD1, ZNF611, APMAP, TMEM123, SMAD1, ZBTB11, RASSF1, SPATA7, HERC1, NXPE3, MRTFB, TSHZ1, ISG20, ALDH16A1, IDO1, IRF1, DGKE, TTC14, NOL4L, EEIG2, PPIF, GOLGA8R, C1orf56, SECTM1, RPAP2, PLAAT4, CLEC12B, AQP1, TMEM245, PLCL2, BBIP1, STRAP, ZNF24, ZNF813, GP1BA, TGM2, PJA2, STYX, RMDN1, MYLIP, INVS, SERPING1, AZI2, AKNA, RAB27B, ZNF22, JAG2, MEX3B, EFCAB12, IFT57, RCOR3, SMARCA2, PCMTD1, AKTIP, DRAXIN, JAKMIP2, MT1X, OLFM2, NICN1, TMTC4, LGALS3BP, ZNF449, CLEC1B, TMC8, CCDC74B, LNPK, FGFR1OP2, GBP2, CYSLTR2, RBMS1, SPIN1, CPPED1, NFYA, APPL1, GPR174, FOXB1, NUDT13, C2, ITGAD, ARSA, LTBR, STAT3, ARL13A, ZNF718, ZFP14, OLFML3, PLA1A, TMBIM1, STK17A, STAT4, HACD4, ZNF57, RCHY1, ZNF626, HS6ST1, CIITA, PIP4K2A, RCAN3, CEP97, NEDD9, GNG2, PTAR1, C4A, CHPF, TXK, CRIPT, EVL, BTF3L4, ARMC7, COX20, BATF3, ZNF83, COG6, CPNE3, MIB1, PTGES3, RAB4B, ODF2L, CEP44, RC3H2, MBP, BPNT2, FBLN1, ZFP36L2, MDFIC, SNCAIP, RNF125, MYNN, FEM1B, ATXN3, WEE1, HELZ, VAMP5, HIPK1, CHMP6, CRISPLD2, CRIM1, FASLG, RASA2, MCMDC2, FLOT1, RAP1GDS1, COX6A2, PSD4, ETV7, PIM1, GFOD1, SLC66A2, GOLGA8H, BUB3, CRLF3, STAU2, ARHGEF9, GFER, VPS26A, FBXW8, STON2, IL7, ZNF780B, ABI3, PIM3, SACM1L, CCL8, TRDMT1, CKAP2L, ITGB8, FAM169A, PSME2, GTF2E2, SLC10A7, ZNF808, LAP3, IER5, ZNF235, ZNF484, NCOA2, PIEZO1, TPM3, SENP7, PLCXD3, STAT5A, DNPEP, DENND4A, PRELID1, OGDH, CASD1, SCO2, KBTBD2, TAP1, SEPTIN11, DUSP28, SYNGR3, ACOT7, KLHL15, ZNF233, KAT2B, POFUT4, BATF2, SCLT1, C1QBP, UBXN2B, HEXB, KBTBD7, TLR9, NIPAL3, ZNF486, PRCC, TSLIG3B, ALDH3B1, TNFAIP8, FMNL3, TCN2, FAM78A, PVRIG, CLDND1, TTC5, MEX3C, LAG3, EVI2A, MINDY3, ARL17A, SNTB2, KRABD2, B4GALT6, ST6GALNAC6, ZNF707, ISOC2, SOCS5, SLC35G2, PTPN4, PAX9, LHX6, CLTA, PARP14, TNFRSF8, ARFIP1, LRRC63, ARPC1A, SLC38A1, ASF1A, ENDOD1, BICD2, TRAPPC6B, SLC43A2, LGMN, CGGBP1, AKR1A1, C11orf21, CD96, IRF4, SYK, GPATCH8, TMEM150B, LRIF1, TOR1B, CD40, CNDP2, RBM26, AP4B1, MT2A, TGFBR1, SLC25A6, PHOSPHO1, STMN1, PDE2A, SAMD3, ARRDC3, MAP3K14, TSPO, LRFN1, SLC39A10, CFAP418, TMEM200A, TMEM42, PIKFYVE, RRAS2, SLAMF1, IL1R2, VAMP4, UBE2W, CTSW, CDKN1A, NLRC3, SNRK, DZIP1L, BBS10, KLRF2, CDK9, CISH, IL31RA, HLA-DPB1, OGT, CD164, TNIP2, EPSTI1, GNPTAB, SPIN4, DEF6, KATNAL1, IFI35, SLC39A14, ERMP1, USF3, SH2D3C, PXDN, KLRK1, GALNT2, ZNF14, GBP1, GOLGA8Q, PLVAP, CCDC15, APOL1, TRPM7, MBNL1, KAT6B, EXTL2, ZRANB2, TMEM176B, KLF12, GOLGA8J, ZNF506, IL15RA, TEX30, GNAI3, HIPK2, ZCWPW2, MMD, PRKAR1A, PPP3CA, ANAPC16, HMGA1, SPSB1, CALR, LAT2, ZKSCAN7, ARL16, PHYHD1, PRMT9, ZBTB34, RAB8B, C1S, TSPAN5, RSPH14, ZMYND15, CNTRL, ARHGEF7, PTBP3, AMPD3, UBASH3A, INTS10, GOLGA8O, STK4, HLA-DRB1, IGFBP4, DOCK9, MEGF11, SVEP1, MIER2, NFKBIB, SLC26A11, JRKL, RCN1, MYD88, APAF1, KBTBD8, MT1M, COA1, PSME1, SERPINB6, KIR3DL3, PHF21B, PSEN2, KLRC4, ACP2, SEMA3F, NRM, PDIA3, ZNF182, SMCO4, DUSP16, KCNA6, CDC7, CTNNA1, CH25H, NDUFA9, LRP1, NFATC3, TNRC6B, STYK1, RNF144A, IL18BP, SIPA1, COX5A, COLGALT2, SKAP1, STX2, UBE2L6, ANGEL2, TXNDC16, KANSL1L, TOP1, DDR2, GLI1, TMX3, TRAFD1, RASGRP1, CHL1, SMIM13, OTULINL, JPT1, MORC3, POC1B, BRWD1, PAG1, CETP, GBP4, CBR4, STT3B, ZNF81, CTDSPL2, TRIM59, APOL6, APOL2, INPP4A, NNMT, RNF19B, ELP1, FAM228B, ZNF578, TET1, SLC2A1, FLVCR2, ZBTB10, MSI2, IQGAP1, PLEKHA4, NEK1, RGS17, PLIN3, AKAP11, OAS1, RNF139, KLRF1, PARP8, APOL3, CENPC, MBOAT2, ABHD15, STK17B, GOLGA8N, PRKACB, BIVM, HMGN4, LNPEP, ZFP37, WFS1, SAR1A, VPS13B, TNS3, GMCL1, CACNA2D1, CLEC2D, ZNF652, TMEM176A, TOX, SIX1, SERPINA1, EZH1, SEPTIN9, TAOK1, STAP1, NCAM1, WARS1, SLK, CELF2, TES, ATP11B

Column: JEM_20160894_TableS1-S10.xlsx-Table_S6_Diff_expr-Unnamed_1
Caption: Tables S1-S10 (Excel file)
Genes (573): EZH1, FAM228B, VAMP4, IFI27, SPSB1, SPIN1, TMEM150B, VCP, FLOT1, CCDC74A, COX5A, DRAXIN, TXNDC16, VPS13B, MINDY3, DZIP1L, TMEM245, RCOR3, IQGAP1, ARHGEF15, STK17B, FBXW8, RBMS1, ZBTB34, UBXN2B, ARL17B, TNS3, APMAP, PCMTD1, PRKAR1A, TES, NICN1, STT3B, USF3, NDUFA9, HLTF, AIFM1, ZNF235, C4A, C1orf56, TAP1, CTSW, GALNT2, OGT, PIKFYVE, RMDN1, ZNF486, SCLT1, ANGEL2, GOLGA8Q, STRAP, BIVM, RBM26, KCNA6, ST6GALNAC6, CEP97, NXPE3, PSME2, GOLGA8H, ARFIP1, SLK, ZNF24, TSHZ2, TNRC6B, NOL4L, SESN1, CNTRL, PLXDC2, MYLIP, FAM169A, PRMT9, KAT2B, IL1R2, PLCL2, SLC35G2, ZBTB10, ABI3, OSBPL1A, RAB8B, JRKL, CPPED1, HMGA1, LPCAT3, MIB1, MYNN, NFKBIB, ZFP37, ABHD15, CLEC2D, ARHGEF9, UQCRC1, DEF6, DNPEP, GFER, ST8SIA4, PTBP3, C11orf21, SLC43A2, KBTBD8, HELZ, ZNF652, PRCC, EXTL2, IFI35, PVRIG, SLC26A11, MSH2, NUCB2, SLC35E4, SLFN5, CIITA, SLC25A6, C4B, POC1B, LTBR, RSPH14, MMD, TOX, SLC10A7, RRAS2, ZNF780B, ARHGEF7, PDE2A, CLEC12B, BARD1, IDO1, SLC39A14, PHYHD1, APOL6, SKAP1, NFXL1, PTGER2, ATP6V1G2, SLC50A1, AKR1A1, KLF12, HIPK1, PAN3, ZNF626, PLIN3, IL1R1, DYNLT3, KLRK1, PSME1, FOXB1, GTF2E2, BCL3, ZNF506, CBR4, NFYA, AP2S1, CDC7, MIER2, CELF2, TYMP, AZI2, EVL, TMTC4, EPSTI1, KANSL1L, CETP, CASD1, NLRC3, HMGN4, CPNE3, GNG2, PLA1A, GOLGA8N, ANAPC16, JADE1, ZNF660, RNF144A, ARRDC3, SLC66A2, KLRC4, ZNF718, LNPK, STK26, IGFBP4, RNF19B, ZNF302, STAT4, IFIT2, TC2N, ZRANB2, COLGALT2, SAP25, ZNF233, BATF3, PLAAT4, SPIN4, LGALS3BP, FBLN1, PTPN4, TGM2, ARSA, MRTFB, ARK2C, ZNF484, ATP8A1, TCN2, IFIT3, NEK7, CDC14B, ARL17A, JAKMIP2, STAP1, STK4, CLU, PJA2, TSHZ1, CYSLTR2, MEX3B, CXCL16, LIX1, SLAMF1, PTGDR, ACP2, TRIM59, CRLF3, SMCO4, YPEL1, TRDMT1, PLVAP, HEXB, PSD4, SPICE1, ZNF707, DESI1, SPRY2, SMARCA2, ZNF808, NDUFS7, CDK9, RCHY1, IER5, MEX3C, PLEKHA4, TMEM42, TET1, ARMC7, APOL1, TMX3, CALR, COX20, MBP, LRP1, KIR3DL1, FMNL3, NRM, HACD4, ZNF81, SIPA1, TAOK1, PAG1, SAMD3, DDR2, C2, ZNF83, CCL8, C1S, DNAJB6, SYK, OTULINL, CRIPT, GBP2, ZKSCAN7, LHX6, NFATC3, GMCL1, CX3CL1, PSMB10, MT1X, CH25H, RNF139, FASLG, KRT86, ETV7, WFS1, ARPC1A, KRABD2, GOLGA8O, PIM3, IRF1, CNDP2, BTF3L4, KATNAL1, B4GALT6, ENDOD1, ALDH16A1, SEPTIN11, MYBL1, HS6ST1, STYX, SEMA3F, COX6A2, CEP44, WDR33, NCAM1, PPP3CA, APPL1, SOCS5, ZCWPW2, SFMBT2, ZMYND15, ZSCAN30, IFI30, TRPM7, FGFR1OP2, ITGB8, GPR15, POFUT4, DPF3, SLC39A10, TMEM176B, MCMDC2, MBOAT2, NEK1, SLC38A1, TRAPPC6B, PSEN2, TOP1, INPP4A, HIPK2, MORC3, PACC1, AP4B1, FLVCR2, PIP4K2A, STX2, SACM1L, RCAN3, ZNF449, COG6, PIEZO1, OLFML3, PTGES3, SNTB2, SH2D3C, MEGF11, CD96, KIR3DL3, OGDH, KBTBD2, TNFRSF8, PHOSPHO1, JAG2, CD40, DOCK9, IFT57, NNMT, PLCXD3, VPS26A, SLC6A12, RASA2, AKNA, CLTA, ZNF57, PIM1, STAT5A, ISOC2, AGPAT3, APOL2, TMEM176A, NUDT13, STON2, ASF1A, GNAI3, TMEM123, TSPAN5, IL7, ERMP1, TMC8, PRELID1, DGKE, ZFP14, CHL1, SEPTIN9, CACNA2D1, RASGRP1, IL31RA, PARP14, SIX1, NEDD9, MAP3K14, GNPTAB, ZFP36L2, ARL16, KLRF1, INTS10, IL15RA, LAG3, CFAP418, COA1, RGS17, KAT6B, BUB3, CD244, TTC5, GOLGA8R, PHF21B, RCN1, SNCAIP, DUSP28, NEDD4, PXDN, PPIF, BBS10, PLPP3, GIMAP1, IRF4, TSPAN32, OAS1, CCDC15, TNIP2, FEM1B, STAT3, TTC14, MYD88, TPM3, BTG1, GPR174, APOL3, ZNF611, SNRK, ZNF22, ODF2L, LRRC37B, UBE2W, CTNNA1, LRIF1, CD36, ARHGAP17, ITGAD, TSPO, NCOA2, TMEM200A, SENP7, RAB27B, TXK, PTAR1, STMN1, GLI1, SYNGR3, FREM1, LAP3, AMPD3, PDIA3, MAP3K1, LRFN1, WEE1, BBIP1, SLFN12L, TNFAIP8, NHLRC2, TRAFD1, OXNAD1, TMBIM1, SERPINB6, CKAP2L, MBNL1, ISG20, TGFBR1, EFCAB12, ATXN3, IFITM3, CDC42EP3, ZNF578, ATL3, CLDND1, GFOD1, RAB33B, CTDSPL2, LRRC37A3, NECTIN2, SMAD1, MYOF, CRIM1, SAR1A, BATF2, NIPAL3, PRKD3, SMIM13, CHPF, RNF125, MSL2, CCDC74B, MSI2, C1QBP, ACOT7, AKTIP, CGGBP1, MT1M, PRKACB, GPATCH8, UBASH3A, LAT2, SLC2A1, GBP1, C3orf18, ZNF14, SERPINA1, BRWD1, ELP1, ARNT2, SERPING1, KLRF2, OLFM2, LNPEP, CD164, STK17A, GP1BA, DYRK2, PAX9, ZNF182, EEIG2, KBTBD7, CHMP6, STYK1, RAP1GDS1, AKAP11, DENND4A, SVEP1, CRISPLD2, UTP23, SECTM1, IL18BP, JPT1, LRRC37A2, DUSP16, RASSF1, GBP4, APAF1, TSLIG3B, ARL13A, BICD2, PARP8, RNF113B, HERC1, ZBTB11, TEX30, TOR1B, ZNF792, WARS1, UBE2L6, HLA-DPB1, MDFIC, FAM78A, HLA-DRB1, TLR9, CLEC1B, SPATA7, ZNF813, EVI2A, VAMP5, ALDH3B1, RC3H2, AQP1, PGD, INVS, KLHL15, RPAP2, CENPC, ATP11B, CISH, LRRC63, BPNT2, MT2A, CDKN1A, RAB4B, LGMN, STAU2, GOLGA8J
